Gene lists read by software from the paper's tables and supplementary files (Rummagene). Names were converted to human gene symbols, whatever the organism studied; row order is not kept.

Genes (5): AIP, BAX, CDKN1A, MDM2, PMAIP1
Column: ejb0276-4142.nxml--Promoter
Caption: AIP, GAD45, NOXA, p53R2. These classifications were shown to perform with similar prediction scores (**Table 6**)  Promoter prediction results (%) for eight p53-related promotersWAF1MDM2BAX14-3-3-σAIPGAD45NOXAp53R2

Paper: PMC2730554
